Paper: PMC12195887
Gene lists read by software from the paper's tables and supplementary files (Rummagene). Names were converted to human gene symbols, whatever the organism studied; row order is not kept.

Column: pharmaceutics-17-00685.nxml-Table_1-Transporter
Genes (6): ABCG2 SLC47A1 SLCO1B1 SLC22A8 SLC47A2 SLCO1B3

Column: pharmaceutics-17-00685.nxml-Table_1-Gene
Genes (9): SLC47A2 ABCG2 ABCB1 SLCO1B3 SLC22A8 SLC47A1 SLC22A6 SLC22A2 SLCO1B1
